Paper: PMC7044014
Gene lists read by software from the paper's tables and supplementary files (Rummagene). Names were converted to human gene symbols, whatever the organism studied; row order is not kept.

Column: jgo-31-e11-s001.xls-jgo-31-e11-s001-Supplementary_Table_1_Primers_used_for_quantitative_RT-PCR
Caption: Thermal Cycler Dice (Takara Biomedicals). The primer sets for the RT-PCR are listed in **Supplementary Table 1**  Supplementary Table 1Primers used for quantitative RT-PCR
Genes (9): ANKRD40, MIX23, SEL1L, LAMC1, TAPT1, NME7, LZTFL1, TMEM109, PAQR6
